Paper: PMC3706965
Source: Rummagene, which extracts columns of genes from supplementary tables. Genes are given as human symbols even where the study used another organism, and not in the table's order.

Column: CMC-20-1241.pdf-23-Human_Gene; CMC-20-1241.nxml--Human_Gene
Caption: Types of Calcium Channels and their Antagonists [112, 118-119]HVACav1.2Cav1.3Cav1.4Cav2Cav2.2Cav2.3LVACav3.2Cav3.3
Genes (9): SCN4A, SCN1A, SCN11A, SCN10A, SCN8A, SCN3A, SCN9A, SCN2A, SCN5A

Column: CMC-20-1241.pdf-28-Type_of_Potassium
Genes (19): KCNA5, KCNA3, KCNC1, KCNC4, KCNC2, KCNB2, KCND3, KCNG2, KCNA2, KCNA1, KCNA6, KCNA4, KCNG4, KCNG1, KCNA7, KCND1, KCNF1, KCND2, KCNC3

Column: CMC-20-1241.pdf-28-Unnamed_1
Genes (21): KCNA7, KCNA6, KCND3, KCNG4, KCNA10, KCNA1, KCNF1, KCNA3, KCNC2, KCNG3, KCNA4, KCND1, KCNC4, KCNB2, KCNC1, KCNB1, KCND2, KCNA5, KCNA2, KCNC3, KCNG2

Column: CMC-20-1241.pdf-28-Unnamed_3
Genes (18): KCNS2, KCNS1, KCNH1, KCNH8, KCNH4, KCNV1, KCNH2, KCNQ2, KCNQ3, KCNV2, KCNQ5, KCNQ4, KCNQ1, KCNH7, KCNH3, KCNH6, KCNS3, KCNH5

Column: CMC-20-1241.pdf-33-Subfamily
Genes (5): CACNA1B, TBXT, CACNA1D, CACNA1F, CACNA1E

Column: CMC-20-1241.nxml--Type_of_Potassium_Channel
Caption: Types of Calcium Channels and their Antagonists [112, 118-119]HVACav1.2Cav1.3Cav1.4Cav2Cav2.2Cav2.3LVACav3.2Cav3.3
Genes (16): KCNC3, KCNG4, KCNA5, KCND2, KCND3, KCNA4, KCNA6, KCNC4, KCNB2, KCNA2, KCNA3, KCNG3, KCNA7, KCNA10, KCNC2, KCNG2

Column: CMC-20-1241.nxml--Type_of_Potassium_Channel_1
Caption: Types of Calcium Channels and their Antagonists [112, 118-119]HVACav1.2Cav1.3Cav1.4Cav2Cav2.2Cav2.3LVACav3.2Cav3.3
Genes (13): KCNH5, KCNV2, KCNH8, KCNH2, KCNQ3, KCNS1, KCNS3, KCNH3, KCNQ2, KCNQ4, KCNV1, KCNQ5, KCNH6

Column: CMC-20-1241.nxml--Human_Gene_1
Caption: Types of Calcium Channels and their Antagonists [112, 118-119]HVACav1.2Cav1.3Cav1.4Cav2Cav2.2Cav2.3LVACav3.2Cav3.3
Genes (5): KCNH7, KCNQ1, KCNH4, KCNH1, KCNS2
